Gene lists read by software from the paper's tables and supplementary files (Rummagene). Names were converted to human gene symbols, whatever the organism studied; row order is not kept.

Genes (44): ABHD17A, ADCY3, ADCY9, AK5, BCL7A, BORCS7, CCDC171, CNNM2, COQ4, CRTC1, DPYD, EIF2B5, EXOSC10, FAIM2, GAB2, GIPR, GPR61, HIF1AN, HOXB1, IFNGR1, IPO9, KCNJ12, LMOD1, MAP2K3, MAP3K7CL, MEF2D, MLN, MLXIP, MST1R, MTIF3, MTOR, NAV1, NPC1, RASA2, RCAN2, RMC1, SAE1, SKAP1, STK33, TNRC6B, TRIM66, TTC34, URM1, XXYLT1
Column: elife-62206.nxml--Nearest_gene_to_sentinel
Caption: biologically constrained loci achieved genome-wide significance by 2018 at the most relaxed p-value threshold (**Table 2**)  2018 BMI loci that were identified using 2010 salvaged.SNPs 2018 BMI loci identified as genes nearest to genome-wide significant SNPs that could be identified using SNPs salvaged from suggestive regions of the 2010 BMI GWASABHD17AAC007879.5ADCY3ADCY9AK5AP000439.5BCL7AC10orf32C18orf8C1orf61CCDC171CNNM2COQ4CRTC1DPYDEIF2B5EXOSC10FAIM2GAB2GIPRGPR61HIF1ANHOXB1IFNGR1IPO9KCNJ12LMOD1MAP2K3MAP3K7CLMEF2DMLNMLXIPMST1RMTIF3MTORNAV1NPC1RASA2RCAN2RNU6-543PRP11-493K19.3RP11-562L8.1RP11-68I18.10RP11-707P17.1SAE1SKAP1STK33TNRC6BTRIM66TTC34URM1XXYLT1

Paper: PMC7815306
